Paper: PMC5095585
Source: Rummagene, which extracts columns of genes from supplementary tables. Genes are given as human symbols even where the study used another organism, and not in the table's order.

Column: ncomms13227-s2.xlsx-Supp_data_1a-Unnamed_1
Caption: Supplementary Data 1PKAT2A/KAT2B-dependent acetylome data
Genes (390): ABCA12, ABCA13, ACAD9, ACP5, ACTN4, ACTR6, ADAM30, ADH7, ADK, AFG3L2, AGGF1, AIM2, AKR1B10, ALDH16A1, ALMS1, AMER2, ANKLE2, ANKRD13C, ANKRD17, ANKRD36, ANKRD36C, ANKRD50, ANO9, ARFGAP2, ARFGEF1, ARID4A, ATE1, ATF7IP, ATP6AP2, ATP6V1D, AVIL, BCAP29, BCAP31, BCORL1, BPTF, BRD4, C12orf43, CACYBP, CAMK2D, CAPN2, CCDC110, CCDC144A, CCDC174, CCDC180, CCDC183, CCDC28A, CCDC59, CCDC80, CDH12, CERS1, CFTR, CGA, CGN, CHAF1A, CIBAR1, CIDEC, CKAP4, CNPY3, COL8A2, COQ5, CPNE4, CTR9, CXorf38, CYFIP2, CYSLTR2, DBT, DCLK2, DDX59, DENND4C, DGKH, DLGAP5, DMXL2, DNA2, DNAI1, DNAJC8, DNHD1, DNM1, DNM3, DNMT3A, DOCK4, DOCK5, DPPA4, DSP, DSTYK, DUSP16, DYNC2LI1, DZIP1L, EDC4, EEF1E1, EGFR, EHBP1, EHHADH, EIF5B, ELOA2, EML5, ENOX2, ENTR1, EP300, ERCC6, ERCC6L2, ERI2, ETV7, FAM13A, FAM161B, FAM217B, FAN1, FBRSL1, FBXO34, FER1L6, FGFR2, FHOD3, FILIP1, FKBP8, FNBP4, GBF1, GLG1, GMFB, GNPTAB, GPAT3, GPRIN3, GRIPAP1, GSPT1, GUCY1B1, GUCY2F, H3-3A, H3-3B, HAUS8, HDC, HEATR5B, HECW1, HIP1, HIRIP3, HKDC1, HLF, HMGB3, HMGN1, HPS5, HSD3B1, HSP90AB1, HSP90B1, IGSF3, IL16, INTS12, ISY1, ITGAE, ITPR1, ITPR2, JPH1, KDM6A, KDM7A, KIAA1671, KIAA2012, KIF11, KIF16B, KIF17, KIF1B, KIF27, KMT2E, KNTC1, LONRF3, LPCAT1, LPCAT3, LRGUK, LRIF1, LRRC7, LRRC72, LTN1, LYN, MAB21L3, MACROH2A2, MAGI1, MAP3K19, MAP4K4, MAPK9, MAPRE1, MARK3, MAST1, MED13, MED26, MICAL2, MICB, MMP27, MMP3, MNX1, MORF4L1, MPP4, MROH2A, MRPL1, MRTFA, MSR1, MTSS1, MYBPC3, MYH13, MYH2, MYH4, MYH7, MYH8, MYO15B, MYO5C, N4BP2, NBAS, NBPF10, NCAPD3, NCKAP5, NCOA1, NEDD4, NEIL3, NET1, NFE2L2, NINL, NKTR, NLRC5, NMNAT1, NPM2, NRIP1, NVL, OCIAD1, ODAD4, OR1F1, ORC2, OSBPL1A, PACS2, PALB2, PARD3, PARP14, PAWR, PBX2, PDGFRB, PDIA5, PDS5B, PDZD2, PDZD8, PDZK1, PER2, PHF13, PHLDB2, PICK1, PIGB, PIP4K2A, PLEKHA5, PLEKHD1, PLK2, PLK4, PLXNB1, PNPLA8, POLB, POLN, POTEB, POTEE, POTEI, PPFIA3, PPP2R1B, PRDM1, PRDM9, PRELID1, PRKCI, PRKG2, PRRC2A, PSMD1, PTPN13, PTPN23, PTPRU, PUS7, PWP1, RAB11FIP1, RASGRF2, RB1, RECK, RHOD, RNF130, RNF150, RNPC3, RP1, RPL10A, RPL24, RPL27, RPL3, RPL31, RPL36, RPS18, RPS6KA2, RRN3, RUSC2, RYR2, S100A2, SALL3, SCAF8, SCN4A, SCRN3, SCUBE3, SEL1L2, SERF1A, SERF1B, SERPINA11, SETD3, SF3A3, SH3GL1, SKIC3, SLC13A5, SLC30A5, SLC4A4, SLFN12, SMURF1, SNRK, SNW1, SNX2, SOCS6, SPDL1, SRFBP1, SRPK1, SRPRA, SSPN, SSRP1, STAT5A, STK4, STPG2, STXBP3, SUGP1, SUPT5H, SYCP3, SYNJ2, SYNM, SYT2, SYT4, SYTL4, TAF1, TAF1L, TBC1D23, TCEA3, TCERG1, TEX9, TIE1, TIPE3, TKT, TLN2, TLR10, TMA16, TMEM232, TNFRSF21, TNNC1, TP53TG5, TPM3, TPTE, TRIM33, TRIO, TRPM1, TSHZ1, TTBK2, TTC21B, TTF1, TTF2, TTLL13, TTLL6, TXLNA, UGGT1, UGGT2, UGT2B7, UGT3A2, UNC80, USP4, USP47, USP9X, UTP14A, VASH2, VCPIP1, VEZF1, VIP, VPS13B, WASHC4, WDFY3, WDR49, WDR72, WEE1, WIZ, WWC2, XPO1, ZBTB41, ZC3H15, ZC3H4, ZCCHC7, ZFAND1, ZFC3H1, ZFP91, ZNF462, ZNF516, ZNF804A, ZNF862, ZNFX1, ZRANB2, ZSCAN30
